Paper: PMC13631506
Gene lists read by software from the paper's tables and supplementary files (Rummagene). Names were converted to human gene symbols, whatever the organism studied; row order is not kept.

Column: mcr-25-1310_supplementary_table_s1_suppst1.xlsx-TGFB_pathway_components-HGNC_Symbol
Genes (108): ACVR1, ACVR1B, ACVR1C, ACVR2A, ACVR2B, ACVRL1, AKT1, AKT2, AKT3, AMH, AMHR2, BAMBI, BMP10, BMP15, BMP2, BMP3, BMP4, BMP5, BMP6, BMP7, BMP8A, BMP8B, BMPR1A, BMPR1B, BMPR2, CER1, CFC1, CHRD, CTSD, ENG, FKBP1A, FST, FSTL3, FURIN, GDF1, GDF10, GDF11, GDF2, GDF3, GDF5, GDF6, GDF7, GDF9, GREM1, GREM2, HJV, INHA, INHBA, INHBB, INHBC, INHBE, ITGAV, ITGB1, ITGB6, ITGB8, LEFTY1, LEFTY2, LRRC32, LTBP1, LTBP3, LTBP4, MAP2K3, MAP2K6, MAP3K7, MAPK1, MAPK14, MAPK3, MAPK8, MAPK9, MMP14, MMP9, MSTN, NBL1, NFKB1, NODAL, NOG, NRROS, PIK3CA, PIK3CB, PIK3CD, PIK3CG, PLG, RELA, RGMA, RGMB, RHOA, ROCK1, ROCK2, SMAD1, SMAD2, SMAD3, SMAD4, SMAD5, SMAD6, SMAD7, SMAD9, SMURF1, SMURF2, SOST, TGFB1, TGFB2, TGFB3, TGFBR1, TGFBR2, TGFBR3, TRAF4, TRAF6, ZFYVE9
